Gene lists read by software from the paper's tables and supplementary files (Rummagene). Names were converted to human gene symbols, whatever the organism studied; row order is not kept.

Genes (6): SFXN1, GCG, GGT1, QPCT, ATM, GUCY2C
Column: ECE3-11-4442.nxml--SEQ_1
Caption: variable sites, with only 18 nonsynonymous substitutions associated with specific branches and codons (Table **4**)  Nonsynonymous mutations in the MC1R locus within LorisiformesGTGGCGCAGACCCACGCTCTCGTCATCGCCTCC

Paper: PMC8093732
